Paper: PMC8869632
Gene lists read by software from the paper's tables and supplementary files (Rummagene). Names were converted to human gene symbols, whatever the organism studied; row order is not kept.

Column: biomedicines-10-00314.nxml--Unnamed_2
Caption: MPO, and, in addition to control cells, included the cytosolic protein actin (Figure 2, **Table 1**)  List of proteins secreted by neutrophils when adhered to fibronectin in the presence of 4-MU. Neutrophils were incubated over fibronectin coated substrates for 25 min under control conditions; in the presence of 1 mM 4-MU; and in the presence of 10 μg/ml LPS plus 1 mM 4-MU. Proteins were separated using SDS-PAGE and identified by mass spectrometric analysis. Protein scores greater than 68 are significant (p < 0.05). Mass spectrometric data were taken from experiments with 4-MU. Similar proteins identified in control experiments are marked with a (+) sign. The list includes proteins reliably identified in three similar experiments4-MUMPOLFalbuminNGALactinS100-A9S100-A8
Genes (6): ALB, LCN2, LTF, MPO, S100A8, S100A9
